Source: Rummagene, which extracts columns of genes from supplementary tables. Genes are given as human symbols even where the study used another organism, and not in the table's order.

Genes (14): APC, AR, BRAF, ERCC5, ERCC6, JAK1, MET, MSH2, MSH3, NOTCH1, PIK3CA, PRKDC, PTEN, WRN
Column: ccr-21-4531_table_ts1-5_suppts1-5.docx-4-
Caption: Click here for additional data file

Paper: PMC9365343
